Gene lists read by software from the paper's tables and supplementary files (Rummagene). Names were converted to human gene symbols, whatever the organism studied; row order is not kept.

Genes (14): AK9, ANXA6, ARMH3, BACH2, C11orf58, CCDC116, CD247, CDC73, IL33R, PARK7, RABEP1, SIRT1, UBE2L3, ZMIZ1
Column: supplementary_table_3_ddz113.xlsx-Hoja1-Unnamed_2
Caption: between the SNP and CeD was further confirmed in the GTEx blood eQTL database (**Supplementary Material, Table 3.1**)  Click here for additional data file

Genes (8): ANXA6, CD247, MMEL1, PARK7, PLEK, SIRT1, TAGAP, UBE2L3
Column: ddz113.nxml--Unnamed_1
Caption: probes representing 8 genes, namely CD247, UBE2L3, MMEL1, ANXA6, TAGAP, PLEK, SIRT1 and PARK7 (**Table 1**)  Summarized results of the G2T approach in whole-blood CAGE eQTLs. b refers to the beta-effect size or log (odds ratio) of the allele frequency/expression related to each SNP in each data setCD247UBE2L3MMEL1ANXA6TAGAPPLEKSIRT1PARK7

Paper: PMC6737291
